Paper: PMC5056772
Gene lists read by software from the paper's tables and supplementary files (Rummagene). Names were converted to human gene symbols, whatever the organism studied; row order is not kept.

Column: krnb-13-10-1219832.nxml--Gene; krnb-13-10-1219832.nxml--PTC_location
Caption: Sixteen PTCs, localized in 5 genes: DNAH5, DNAH11, SPAG1, RSPH4A and CCDC40, were selected (**Table 1**)  Characteristics of the analyzed PTC mutations in PCD-related genesDNAH5DNAH11SPAG1RSPH4ACCDC40
Genes (5): SPAG1, DNAH5, RSPH4A, CCDC40, DNAH11
